Paper: PMC8081865
Gene lists read by software from the paper's tables and supplementary files (Rummagene). Names were converted to human gene symbols, whatever the organism studied; row order is not kept.

Column: main.nxml--Alteration_STANDARD_DIAGNOSTIC_METHOD; main.nxml--Alteration_SalvGlandDx
Genes (9): AKT1 BRAF CTNNB1 HRAS KRAS NRAS PIK3CA PRKD1 SMO
